Paper: PMC8187907
Source: Rummagene, which extracts columns of genes from supplementary tables. Genes are given as human symbols even where the study used another organism, and not in the table's order.

Column: Table_1.docx-1-Markers
Caption: and 2012 were collected (validation cohort). Detailed information on clinicopathological features is provided in **Supplementary Table 1**  Click here for additional data file
Genes (7): B3GAT1, CD274, CD68, CD8A, CR2, FCER2, FOXP3

Column: Table_1.docx-2-Genes
Caption: and 2012 were collected (validation cohort). Detailed information on clinicopathological features is provided in **Supplementary Table 1**  Click here for additional data file
Genes (15): CCL13, CCL19, CCL21, CCR7, GATA3, IL10, IL12A, IL12B, IL13, IL17A, IL4, IL6, TBX21, TGFB1, TNF
